Paper: PMC11885894
Gene lists read by software from the paper's tables and supplementary files (Rummagene). Names were converted to human gene symbols, whatever the organism studied; row order is not kept.

Column: Table1.docx-0-Receptor
Genes (7): TLR4, NOD1, TLR9, NOD2, TLR3, TLR5, TLR2
